Paper: PMC8465851
Source: Rummagene, which extracts columns of genes from supplementary tables. Genes are given as human symbols even where the study used another organism, and not in the table's order.

Column: biomedicines-09-01088.nxml--Gene_Symbol
Caption: peptide values corresponding to ACTA were decreased in AAA specimens compared to TAA specimens (**Table 2**)  Differential peptides (MALDI-MSI) and their corresponding proteins from the tunica media in TAA, AAA, and EVAR tissue sectionsACTA2CDH13COL1A1COL1A2COL6A3CKMETFBH1-3H4C1MYO6PGAM2TPM1TNNI3TNNT2TUBBVIM
Genes (16): ACTA2, CDH13, CKM, COL1A1, COL1A2, COL6A3, ETFB, H1-3, H4C1, MYO6, PGAM2, TNNI3, TNNT2, TPM1, TUBB, VIM
